Gene lists read by software from the paper's tables and supplementary files (Rummagene). Names were converted to human gene symbols, whatever the organism studied; row order is not kept.

Genes (45): CBX3, CBX7, CTCF, DDX53, E2F1, EHMT2, EP300, ESRRB, EZH2, H2AZ1, HCFC1, HDAC1, HDAC2, KDM1A, KDM2A, KDM2B, KLF4, MAFK, MAX, MBD4, MED1, MED12, NANOG, NIPBL, OGT, PHF19, POU5F1, RAD21, REST, RNF2, RYBP, SETDB1, SIN3A, SMAD1, SMARCA4, SMC1A, SMC3, SOX2, STAT3, SUZ12, TAF1, TCF3, TET1, ZC3H11A, ZNF384
Column: 13059_2016_1003_MOESM2_ESM.xls-Sheet1-Data

Paper: PMC4939006
